Source: Rummagene, which extracts columns of genes from supplementary tables. Genes are given as human symbols even where the study used another organism, and not in the table's order.

Genes (142): LYVE1, NOD2, C5, C6, CLEC7A, OTOF, LILRA1, TGM2, LILRB5, LILRA6, CD300E, CLEC10A, FCGR2A, RNASE3, CXCL10, IFI30, MNDA, CSF2RB, CST3, LILRB1, CCL18, CYBB, GRN, MS4A6A, LILRB3, LY86, TLR8, TREM1, C1QB, MFGE8, FCER1G, FUT4, SIGLEC10, C1QC, CD101, FCGR1A, NLRP3, APOBEC3B, CD300C, MSR1, VSTM1, CSF2RA, CD33, C1RL, CD68, RNASE7, C4BPA, CLEC4D, FCGR2B, CFP, SECTM1, CSF3R, OSCAR, TREML4, SCARB1, CYBA, SLITRK4, SIGLEC5, CLEC4E, LILRB4, ITGAX, CFD, FGR, IL1RN, CXCL2, TLR2, SERPINB9, TNFRSF1B, S100A9, IL18, CCL8, MERTK, CCL2, LILRA5, FLT3, CD14, CD163, UNC93B1, VENTX, AOAH, MARCO, RNASE6, CCL7, SIGLEC1, CXCL11, MPEG1, CD80, THBD, MS4A4A, APOC1, CLEC12B, FCGR2C, ADGRE2, PRAM1, IL1RAP, CD300LF, CD209, S100A8, TIPE2, ADAMDEC1, IL10RA, CLEC16A, MEFV, PILRA, C4B, LGALS9, LILRB2, VSIG4, LYZ, NTSR1, MRC1, C4A, BST1, SERPING1, HVCN1, C1QA, CLEC12A, TYROBP, SEMA4A, TNF, CSF1R, AIF1, SLC11A1, IGSF6, CXCL9, LGALS12, NLRP12, IL1A, TNFSF13B, SPI1, FOLR2, PLEK, CLEC4A, CLEC5A, LILRA2, CLEC6A, SIGLEC7, APOBR, LMNB1, PECAM1, SKAP2, C2
Column: 41598_2021_86002_MOESM6_ESM.xlsx-Myeloid_Subpopulations-Supplemental_Data_5a_Gene_lists_defining_myeloid_populations_increased_in_3_compartments_derived_from_co-expression_analyses
Caption: set of 196 co-expressed Mo/myeloid genes and used them (Supplementary Fig. 3, Supplementary Table **5**)  Supplementary Information 6

Genes (119): C6, CST3, S1PR5, LGALS9C, FFAR2, GRN, FCGR1A, TLR2, FCGR2B, CD300E, CXCL13, BST1, CLEC1A, MS4A6A, CXCR2, MPEG1, ADGRE2, CHIT1, ADAMDEC1, PILRA, LILRB5, IL23A, C2, IL1B, TYROBP, S100A8, LYZ, S100A9, IGSF6, SERPING1, CLEC4A, FCGR2C, MNDA, CYBA, APOBEC3G, MS4A4A, CSF3R, CLEC4E, MSR1, FOLR2, LGALS9, VSIG4, LMNB1, SLPI, CLEC2B, IL1A, SECTM1, C4BPB, CD14, FCGR3A, TNFSF13B, ITGAX, APOC1, CXCL8, IL18RAP, LAMP3, CLEC12A, FCER1G, CLEC7A, OLR1, CCL18, PLEK, TNF, LY86, APOBR, PDCD1LG2, CHI3L1, CSF2RB, CCL8, CSF2, TREM1, LILRA6, CFD, NLRP3, C8A, SIGLEC14, CYBB, SERPINB9, CLEC4D, CXCL1, IFNL1, CXCL11, LILRB3, C4BPA, APOBEC3B, IL20, CCL2, C1QB, FCGR2A, FCGR3B, IL1RN, SIGLEC5, CLEC12B, CCL22, C1QC, CD80, LILRB1, CD33, LILRB4, CXCL10, TREML4, IL12B, TNIP3, LILRA5, IL27, OTOF, TNFSF14, AIF1, LILRB2, SPI1, UNC93B1, CCL7, ADGRE1, IL1RAP, CFP, IL18, SEMA4A, C1QA, FGR
Column: 41598_2021_86002_MOESM6_ESM.xlsx-Myeloid_Subpopulations-Unnamed_3
Caption: set of 196 co-expressed Mo/myeloid genes and used them (Supplementary Fig. 3, Supplementary Table **5**)  Supplementary Information 6

Genes (86): LYVE1, CXCL11, SLPI, SKAP2, FCGR3A, IL18, C1QB, AIF1, CLEC4E, MERTK, STAP2, TNF, FCGR3B, CCL7, CCL8, CXCL10, ADGRE3, SIGLEC7, C1R, FCER1G, C1QA, C5, LY86, CD68, CLEC6A, ACE, FCGR2A, SIGLEC5, TYROBP, SIGLEC1, CD300LF, RNASE7, IL23A, IL1B, LILRB4, TNIP3, FOLR2, IK, SIGLEC14, CLEC2B, CCL2, OLR1, MS4A4A, LILRB5, C6, FCGR2C, MNDA, CXCL9, TNFSF13B, C2, CXCR2, CD163, IL1A, ADAMDEC1, LGALS9C, MARCO, MSR1, CCL18, IL1RN, C1QC, SCARB1, CD5L, LGALS9B, CXCL8, APOBEC3G, OTOF, CHI3L1, CXCL2, CLEC5A, VSIG4, PILRA, CCL28, TGM2, PDCD1LG2, C4BPA, TIPE2, CXCL1, IGSF6, TLR8, LAMP3, FCGR1A, SLAMF8, MRC1, CD80, APOC1, SERPING1
Column: 41598_2021_86002_MOESM6_ESM.xlsx-Myeloid_Subpopulations-Unnamed_6
Caption: set of 196 co-expressed Mo/myeloid genes and used them (Supplementary Fig. 3, Supplementary Table **5**)  Supplementary Information 6

Genes (40): C1QC, PILRA, CCL18, VSIG4, FOLR2, C1QA, LY86, AIF1, C6, TNFSF13B, MSR1, CCL7, C2, C1QB, MNDA, FCGR2C, MS4A4A, CCL2, CLEC4E, CD80, LILRB4, TNF, CCL8, ADAMDEC1, IL1RN, FCER1G, FCGR2A, OTOF, SERPING1, TYROBP, FCGR1A, CXCL10, IGSF6, CXCL11, LILRB5, IL18, C4BPA, APOC1, SIGLEC5, IL1A
Column: 41598_2021_86002_MOESM6_ESM.xlsx-Venn_Diagram-Supplemental_Data_5b_Overlapping_genes_in_co-expression_derived_myeloid_subpopulations_between_3_compartments
Caption: set of 196 co-expressed Mo/myeloid genes and used them (Supplementary Fig. 3, Supplementary Table **5**)  Supplementary Information 6

Genes (46): CLEC12B, S100A8, UNC93B1, ADGRE2, MS4A6A, LILRA6, LILRB1, LILRA5, NLRP3, CST3, LMNB1, TREML4, BST1, CFP, LILRB2, FCGR2B, CD300E, CYBA, FGR, CLEC7A, ITGAX, TREM1, TLR2, MPEG1, SECTM1, SPI1, CSF2RB, CLEC4D, SERPINB9, APOBR, GRN, PLEK, CFD, CD14, LGALS9, S100A9, CLEC12A, LILRB3, SEMA4A, LYZ, CD33, CLEC4A, CSF3R, APOBEC3B, IL1RAP, CYBB
Column: 41598_2021_86002_MOESM6_ESM.xlsx-Venn_Diagram-Unnamed_3
Caption: set of 196 co-expressed Mo/myeloid genes and used them (Supplementary Fig. 3, Supplementary Table **5**)  Supplementary Information 6

Genes (20): TIPE2, SCARB1, CLEC6A, CXCL2, SKAP2, RNASE7, MERTK, CD68, SIGLEC7, CD300LF, C5, MARCO, TGM2, SIGLEC1, MRC1, CXCL9, CLEC5A, CD163, TLR8, LYVE1
Column: 41598_2021_86002_MOESM6_ESM.xlsx-Venn_Diagram-Unnamed_6
Caption: set of 196 co-expressed Mo/myeloid genes and used them (Supplementary Fig. 3, Supplementary Table **5**)  Supplementary Information 6

Genes (17): SLPI, CXCR2, FCGR3B, SIGLEC14, LAMP3, OLR1, PDCD1LG2, LGALS9C, CHI3L1, TNIP3, CLEC2B, IL23A, FCGR3A, CXCL1, APOBEC3G, CXCL8, IL1B
Column: 41598_2021_86002_MOESM6_ESM.xlsx-Venn_Diagram-Unnamed_9
Caption: set of 196 co-expressed Mo/myeloid genes and used them (Supplementary Fig. 3, Supplementary Table **5**)  Supplementary Information 6

Genes (36): SLC11A1, PRAM1, NLRP12, C4A, CD300C, VENTX, MEFV, VSTM1, IL10RA, NOD2, CLEC16A, LGALS12, LILRA1, RNASE6, C1RL, NTSR1, SLITRK4, AOAH, FUT4, CSF2RA, FLT3, HVCN1, TNFRSF1B, IFI30, THBD, CD209, CSF1R, PECAM1, LILRA2, CLEC10A, CD101, RNASE3, OSCAR, C4B, SIGLEC10, MFGE8
Column: 41598_2021_86002_MOESM6_ESM.xlsx-Venn_Diagram-Unnamed_12
Caption: set of 196 co-expressed Mo/myeloid genes and used them (Supplementary Fig. 3, Supplementary Table **5**)  Supplementary Information 6

Genes (16): ADGRE1, IFNL1, CXCL13, IL20, CCL22, TNFSF14, S1PR5, C8A, CLEC1A, CHIT1, IL12B, C4BPB, IL18RAP, CSF2, IL27, FFAR2
Column: 41598_2021_86002_MOESM6_ESM.xlsx-Venn_Diagram-Unnamed_15
Caption: set of 196 co-expressed Mo/myeloid genes and used them (Supplementary Fig. 3, Supplementary Table **5**)  Supplementary Information 6

Genes (9): CCL28, IK, C1R, SLAMF8, ACE, LGALS9B, ADGRE3, STAP2, CD5L
Column: 41598_2021_86002_MOESM6_ESM.xlsx-Venn_Diagram-Unnamed_18
Caption: set of 196 co-expressed Mo/myeloid genes and used them (Supplementary Fig. 3, Supplementary Table **5**)  Supplementary Information 6

Genes (619): OSCAR, COX7C, CSF2RB, MS4A6A, CLEC7A, COX6A1, LILRB1, HIBCH, NDUFV2, ARG1, NDUFB3, NDUFC2, MT-ATP6, ECHS1, CFD, ADAM8, SIGLEC5, CCL28, NDUFA12, CLEC12A, COX4I1, FCER1A, UQCRHL, TIPE2, GADD45G, SELENOP, PHYH, IGF1, AIM2, NKTR, MT-ND4, OXCT1, SKAP2, MNDA, UQCRC1, RNASE3, CCL22, MT-ND4L, IDO1, NDUFA6, SLC38A6, PFKFB3, NDUFA9, APOL3, FLT3, OAS1, CCL18, MDH2, TGM2, SDHB, LAT, EGR2, CYCS, PLA1A, MT-ND6, CD52, G6PD, NDUFA2, PKM, CFB, DNAJC15, FOLR2, PYHIN1, ABCD1, CXCR2, NDUFB1, IL15, BMX, TMEM154, IL2RG, IFI27, NAMPT, COX8A, VSIG4, EBI3, UQCRQ, NDUFA3, H6PD, CHI3L2, FDCSP, PTPN7, ABCD3, OXA1L, IFNL1, SLC25A4, GRHPR, HS3ST1, TNF, CLEC4D, IL7R, LILRA2, MPC1, CLEC12B, SDHAF2, SDHAF3, PTCH1, ATP5MC2, CD163, DEF6, P2RY13, TLR5, PC, FCGR3B, CLEC16A, ALDH7A1, CXCR4, IL1B, NDUFB11, SDHAF1, SLAMF8, PIK3AP1, MT-ND5, APOC1, OAT, BST1, NDUFS3, COX16, CPT1A, NR3C1, IFI30, TACO1, AOAH, LAP3, HRH1, CCL2, ALDH4A1, STX11, SP100, ALOX15, HACL1, HS3ST2, ITGAX, LILRA5, CXCL10, C1QB, SLC4A7, BTK, TAP1, TNIP3, SCARB1, NDUFS1, IL2RA, DOCK8, COA3, COX11, DLAT, P2RY14, NDUFS7, UQCRC2, C6, GBP2, IER3, TNFSF13B, UQCC1, HCK, NDUFAF4, SURF1, MT-CYB, PTX3, SECTM1, CXCL8, HESX1, SLCO5A1, COA4, ADGRE2, ATP5F1D, HADH, CLEC4A, SLAMF7, IFI44, S100A8, CLEC6A, PFKFB2, IL18RAP, NDUFB4, CXCL2, COA6, LMNB1, IGSF6, CFP, CASP1, MT-CO3, SIGLEC7, SLPI, TYROBP, GOT1, ATP5MF, PSAT1, MS4A4A, NDUFB8, LILRA6, SLC2A1, COX7B, SPHK1, NDUFB2, NDUFAB1, NOD2, TREML4, SESN2, C1R, PILRA, LGALS9C, CLEC5A, HSD11B1, ATP5F1A, AK3, IL12A, GBP1, SIGLEC14, TNFSF9, PEX2, TNFSF8, SUCLG2, CD40, PDHA1, PEX13, TPST2, IRF7, ATP5F1B, CXCL9, UBE2L6, MT-ND3, ACADS, JAK2, VCAN, PEX7, POU2F2, LGALS9, NDUFA10, MPC2, TKT, IDH1, CD300LF, VCAM1, CCL20, CD14, ART4, ECI1, LDHAL6B, LIPA, COXFA4L2, CSF3R, COXFA4, C4B, ATP5MC1, TNFSF14, IGFBP4, PDHB, TNFRSF11A, PDK2, DMAC2L, CD80, CLEC1A, PDPR, SUCLG1, BATF3, DECR1, MAF, IK, MT-ND2, CD300A, AKT2, C1QA, ETFB, IL10RA, OTOF, HEXB, TGFBR2, BDH2, NUBPL, PDGFA, LILRB2, IL23A, IL12B, TGFBI, RBKS, CHIT1, CLEC10A, SDS, NDUFS4, GCDH, BATF2, SLC27A2, IL18R1, CERK, SLC2A3, CD300C, XAF1, CLEC4F, CNR2, NDUFA1, GLUD1, MEFV, SDHC, FUT4, NDUFA13, TNFSF10, IL4I1, ATP5PD, NDUFA8, SOCS1, COX7A1, IRS2, CHI3L1, GPR18, SLC11A1, CD86, APOBR, NDUFB6, CLEC2B, IRS1, SLC31A2, ABCD2, CD274, APOL6, APOBEC3G, ACAA2, FYB1, EDN1, IL27, RGN, STAT2, CD38, GPR84, COA1, NDUFAF7, CCL5, CCL13, FCGR2B, C5, AUH, FN1, VSTM1, GLS, OAS3, OGDH, COX7A2L, FFAR2, PRPS1, PECAM1, NDUFAF5, TMEM126B, CCND2, LAIR1, LGALS9B, FCGR2A, CD5L, FGR, TIMMDC1, COX10, PDCD1LG2, COX6C, WARS1, NDUFS8, UQCR11, ACAT1, NDUFA11, APOL1, FCER2, FCAR, GRN, NDUFAF8, CD36, C1RL, FCGR3A, THEMIS2, COA7, IDH3B, ACE, HLX, COX7A2, CSF1R, CYBB, CCL15, STAT1, CD180, UQCC3, ACO2, MFGE8, ATP5MC3, C2, NLRP12, OLR1, FCGR1A, LGALS12, SRGN, SDHAF4, MARCO, C16orf54, HBG2, HAAO, CD68, NDUFAF1, CXCL13, LILRB4, NDUFB5, TLR8, LILRB5, LTA4H, PFKFB4, LYVE1, COX5A, PRPS2, NDUFS6, ATF3, UQCC2, TLR2, COX17, CSAG3, NDUFS5, LAMP3, BIRC3, CSF2RA, ADK, SLC25A17, THBD, IL31RA, ACOX2, PDK3, CD4, IDH2, CPT2, C4BPB, RPE, CCR7, SERPING1, ACAT2, INHBA, STAP2, C8A, PSTPIP1, PGD, CD300E, ECHDC2, CEACAM1, IRF1, GAD1, MT-CO2, MPEG1, PSMB9, CD209, ADAMDEC1, COX4I2, SUCLA2, GADD45B, COX20, PDP1, CXCL11, PRAM1, CTSC, RGS1, RNASE6, PSMA2, COA5, NDUFAF3, UQCRFS1, NDUFB9, ETFA, CASP10, GIMAP4, CYBA, HADHB, SDHD, SAMSN1, SLC7A5, BCS1L, MRC1, ULBP2, LY86, MERTK, TREM1, ATP5PF, PDK1, SPI1, RNASE7, C4A, UNC93B1, F8, FH, ACADM, GIMAP2, PLA2G5, MCCC2, SLC2A4, CLEC4E, C1QC, ADGRE1, HSD17B4, ITGAM, UQCRH, NDUFV3, DLD, S1PR5, CD101, HHLA2, ATP5MG, CYC1, CD33, COX6B1, ACACB, CCL7, LY75, SDHA, SCO1, SIGLEC10, TTC19, SLCO2B1, OASL, MT-ND1, TLR1, HNMT, NDUFAF6, UQCRB, NDUFA5, TRAP1, MT-CO1, TNFRSF1B, COX15, GIMAP5, GCH1, IL1RAP, TALDO1, LYZ, ATP5PO, PDP2, NLRP3, DLST, C4BPA, CA2, LCP2, IL6, TAP2, CS, COX14, IL15RA, ACOX3, CSF2, EPB41, IL1A, ECI2, IL20, AASS, CDKN1A, CROT, COX18, ACSL5, TREML2, UQCR10, ATP5ME, CCL23, PEX5, NDUFB7, PLEK, NDUFAF2, COX19, ETFDH, COX5B, BCL2A1, VENTX, IVD, MRPS15, CCL8, S100A9, NDUFC1, IL18, ACOX1, ATP5PB, CXCL1, FCGR2C, RPIA, TNFSF4, ADGRE3, APOBEC3B, NTSR1, SERPINB9, SLC2A6, FAS, LILRB3, MSR1, IL1RN, DLC1, HVCN1, TEK, SEMA4A, APOL2, PDHX, LILRA1, FCER1G, ACADVL, CEP89, HAVCR2, CST3, CCL19, NDUFS2, SLITRK4, EHHADH, GCNT1, HADHA, ATP5F1E, PSME2, NDUFV1, CD72, ECHDC1, ULBP1, AIF1, TKTL1, PFKP, SIGLEC1, IDH3A, SLC2A5, MT-ATP8, OAS2, ACSL1, LPAR6, ACOXL, NDUFB10, PDK4, IDH3G, FGL2
Column: 41598_2021_86002_MOESM6_ESM.xlsx-Trajectory_Analysis-Supplemental_Data_5c_Input_to_trajectory_analysis
Caption: set of 196 co-expressed Mo/myeloid genes and used them (Supplementary Fig. 3, Supplementary Table **5**)  Supplementary Information 6

Genes (950): ATP5PF, CTSS, ARL8B, ATP5MJ, NIPSNAP2, BAX, LTA4H, COX15, ANAPC15, FABP5, SKAP2, CALU, PSMD4, CLHC1, RRAGA, TMED9, PLD1, GLRX, RCC2, SEC11A, RALA, ATP6AP1, DYSF, GCAT, DENND1A, SDHC, EZH2, NDUFV3, KDELR2, RNASE3, RSAD2, FGR, HLA-DRA, TFRC, ALDH3B1, DHX32, PTBP2, LAMTOR5, NAGA, DDOST, MRPL57, EIF4EBP1, NDUFB1, BTK, C1QC, DNAJC6, DCPS, RIN2, WSB1, TNFSF13, DLC1, NSUN2, RMI1, P4HB, IDE, SRA1, DHRS4, IL1R2, NDUFB9, MLEC, SPAG5, OAS3, CMPK2, HYAL2, TARS1, AURKB, GBGT1, NOL10, DNAJC13, DTX3L, CRAT, CD14, ATP5PB, CDC40, GSTZ1, VPS45, SDCBP, SDC1, ARHGAP18, ZMPSTE24, OPA1, MEF2C, XRN2, PRKACA, KIF15, EIF6, TXNDC5, MRPS18A, MRPS7, SNX2, CDT1, HSD17B4, IL18, YIPF2, RTRAF, NCSTN, MRPS10, CD109, DOCK7, RPL26L1, CBR1, IFT122, ATP5MG, SPR, MELK, GOT2, SERPINB2, MRPL47, BNIP2, NLRP3, UQCRHL, ERH, FAH, YWHAE, CCT5, POLE4, PSPH, TIMP1, NCR3LG1, CDCA5, PRDX1, PSMD14, S100A8, UBE2J1, DLD, CAPNS1, CDC6, PRDX4, RBX1, BUB1, RAB8A, PSMA7, CTSO, HPCAL1, TUBA1B, TXNL1, YEATS2, CPEB4, IRAK3, PLAA, ACTG1, PSMD2, GALK2, AFMID, PSMD10, PTBP1, HNRNPF, ELAVL1, THBS1, PDIA6, ARHGAP24, CYB5R3, S100A9, CUL1, GLDC, ATF4, COXFA4, YIPF6, COX5B, NCKAP1L, RPN2, CXCL10, OGDH, CAST, LY86, AK2, KIF26A, ITGA7, AURKA, NDUFS1, LRRC41, CTNNB1, HLA-DQA1, RIOK3, MTHFD2, ATP5PD, SHMT2, NLRC4, SNRNP25, SSR1, ANK1, SSR3, IRAK1, FBXL8, MRPS2, H2BC17, MPEG1, HPR, RNF182, EIF2S1, AMPH, ARF1, SORT1, ITGB2, SPTSSA, F5, SYK, SPCS1, COPA, STX10, PADI2, FAM20A, MDH1, PLA2G4A, SPCS2, IGLL5, C3AR1, GTSE1, NDUFA1, UBE2L6, ETF1, CLTCL1, NET1, CLTC, OASL, TP53BP2, DOCK1, CCZ1, IKBKE, PRDX5, HADHA, ALAS1, UBE2E2, VAMP3, SPTLC2, MKKS, ELMO2, CLEC1B, GBA1, CD36, S100A12, FTL, FAM20C, PLA2G7, CD63, DYNLL1, PRKAB1, JUP, FERMT3, IFI6, CCR1, CLTA, NUCB1, NCAPH, BAK1, SEC61B, HPS5, ASH2L, APP, ATP5MC1, DNASE2, NPC2, NLRP12, TUBB2A, CASP1, ATP6V1E1, HK1, ATP5F1C, RAB7A, EFTUD2, RPN1, ASPM, ARPC3, EIF4E2, USP18, LAIR1, NDUFA12, UQCRH, FH, MGST1, HM13, CYBB, UQCR11, CHCHD1, AREG, GAA, AIFM1, PTPN2, ADRM1, DTL, CTNND1, ERP44, KNL1, AP2S1, MELTF, ORC5, GALNT2, COPG2, COPZ1, ARHGEF11, PSAP, WASF1, LAP3, LGALS1, SLIRP, PITRM1, MGST2, RPL17, NDUFB4, BRK1, UQCRFS1, RHO, COPG1, DHX33, CSNK1A1, ATP6V1A, ESPL1, RDX, PSMD3, PER1, POLD3, FSTL3, SHCBP1, ARSB, ORC1, SMIM15, FPR3, SRP54, SURF4, DOCK2, PRDX3, CLEC4D, UBE2C, ATP11A, CAPG, PGM2, ALDH1A1, TMEM70, COMMD1, SMARCD3, SUMF1, KIF18A, AP1B1, SCAMP2, TRMT6, NUSAP1, WDR12, SLC38A7, ELOC, COX7A2L, KLHDC8A, MANBA, RENBP, SDCCAG8, MCEMP1, AGPAT2, FBXL5, MKI67, MAN2B1, SH3RF1, AAGAB, PRPF4, HAT1, LDHA, ARF4, LAMB2, TUBGCP3, KNSTRN, UBE2H, GUF1, GPT2, ARPC1B, ADAP2, NAIP, BMAL2, TLR5, TTK, ASB13, ERO1A, ELOB, POTEJ, CST3, SPTB, PNPO, POTEF, SRP9, GART, SASH1, TPM4, MYL5, DENND10, PSMB3, JAGN1, AGFG1, E2F2, SERPING1, TOMM40L, STX12, ACTR2, IMMT, DOP1B, FLT1, KIF2C, CAPN2, ADPGK, HK2, MGST3, OSTC, G6PC3, PRCP, CTNNA1, FOXM1, MIOS, MRPL13, VTI1B, ALAD, DPYSL2, ATP5F1B, SIAH2, AK4, TAF9, CAPZA1, ATP6V0D1, FKBP15, MRPL36, POTEI, MCM4, RACGAP1, CTSD, ETHE1, PLD3, LRP1, MRC1, NDUFA2, TKT, ELL2, CDCA3, GNS, PSMD5, CREG1, TXN, IFI35, SAMHD1, ATG7, PSMB5, LSM6, GAPDH, HMGB2, ASL, HAAO, CAT, VPS54, UBE2L3, CYFIP1, FANCI, ACTB, ATP6AP2, RAC1, PCK2, RPS27L, IRF8, ORMDL2, RNF144B, TUFM, CAPZA2, NDUFS7, VAMP7, DCTN2, GEN1, OAS1, GPER1, ITSN1, CPEB3, HNRNPAB, XRCC2, HJURP, NDUFS5, ATP5MF, TIMP2, MARCO, PGAM1, UQCRC1, PKMYT1, SDC4, STS, NHP2, CSTB, DDX21, VAPA, SMG7, EMC8, GTF3C6, CCNB1, S100A4, SRGAP2, OCRL, CD163, KIF18B, COPS2, C1QB, FBXO5, TFCP2, WASL, RNASE2, AGRN, CSGALNACT2, RPE, MRPL3, NDUFB10, CTSH, NDUFA8, MRPL18, SDHD, PSMC1, ANLN, IGFBP7, BST2, CALM2, CISH, MYO10, BLM, C2, ALOX5, MDH2, CSF1R, PICK1, SNRPG, SDHB, COPB2, DCLRE1A, EIF3I, MMP17, COMMD10, APOE, SPTLC1, LAMTOR2, FNBP1L, PSMA4, MRPS23, TOR4A, MRPL23, UBQLN1, SDC3, FBXO6, EXOC4, CEP152, LILRB5, E2F1, KIF4A, CDC45, PSMD1, PCNA, NCAPG, KIF23, ARHGAP29, MYD88, TMEM179B, CSTA, PSMD8, MPND, PSMA5, PDXK, CTSZ, MACROH2A1, ARPC5, ACTA1, EXOC6, HK3, TPX2, DNASE1L1, DAD1, GNPDA1, MCTS1, MRPL12, TOR1A, SPHK1, ACOX3, GLCE, NIPA2, WDR41, CENPU, HFE, NDUFS3, GLB1, DHFR, FN1, ACLY, CDK1, C5, COX6B1, SCFD1, SLC2A5, PARVG, ITGAM, MPV17, SNRPC, VPS26C, FANCA, NDUFAF1, RNF130, TLN2, TRIP13, SORD, SPSB1, CEP55, TEC, SERPINE1, CDC20, VSIG4, FEN1, ATP6V1C1, SCD, COX8A, HGF, STAT1, SCARB2, PYCARD, MRPS15, PSMB6, GTPBP4, PRR11, TOX4, CTSB, PLK1, TOLLIP, PSMG1, TUBG1, SGMS2, RHOA, PKM, SNX5, GNL2, HSD17B10, RIC1, PPP1R8, ATP6V1D, SEC61A1, MTHFD1, DDB1, CDCA8, ETFA, BLNK, NDUFAB1, MPV17L2, RNF217, MRPS5, GORASP1, CENPF, SNRPD3, YWHAG, IFNAR1, CD180, NDUFC1, SCP2, TYMS, CAPN1, NDUFAF3, GLIPR1, POLQ, COX7B, PSMB2, SNRPB2, IDH1, CPSF3, TLR4, UBXN11, TIGAR, MCM10, UTP11, BRCA1, STK3, IRF5, UQCR10, PPP2CB, NDUFS2, CLNS1A, BUB1B, TMEM115, LILRA5, VCAN, MRPL33, PPP1R3D, NRIP1, GFM2, BRCA2, XPNPEP1, MCM2, SLC11A1, CARD16, DAB2, HCCS, PLEKHG2, ENO1, MRPL16, CTSC, CLEC6A, NDUFA3, RPL22L1, MCFD2, IFITM3, CAP1, SPINT1, MT2A, AIMP2, OPLAH, CCNB2, SCCPDH, CLSPN, ME2, UBE2K, ADAMTS2, S100A10, LRP8, ZW10, PKP4, SEC61G, VPS35L, AP3M1, OAS2, SIRPA, STARD13, FCGR1A, MSR1, LAMC1, HMGCL, ARCN1, EVI5, ERAL1, GDI2, SMTN, CCR2, SUCLA2, HEXB, DNAJC5, FIG4, ALDH4A1, H4C8, CAPN3, NDUFB3, LDLR, NOP10, RAD51AP1, RIN1, VPS11, RNH1, NAGLU, STIL, PSEN2, DECR1, KCNMA1, AP2M1, HNRNPK, CCT8, KCNQ1, KCNE1, ATP5F1A, TAF12, H2AJ, CDK5, ACADVL, GM2A, MIS18BP1, GRN, PAK1IP1, IFNGR1, SOCS6, MMP14, TRIP12, FUCA2, MCMBP, MOB1B, CPM, WDR18, CCNA2, ALDH1L2, KDELR1, SUCLG1, NDUFB5, COPS3, S1PR3, CASP7, EIF2S3, ITGA1, NDUFS6, CA2, ATP5MC3, TPI1, C1QA, TIMMDC1, CDC25A, AHCYL1, MTCH2, PRDX6, RRM2, MX1, GET3, MRRF, TMT1A, CCDC47, HPSE, DLGAP5, ATP5MC2, GGH, FKBP9, MRPL37, EIF2AK1, HAUS4, CCT6A, CD93, OPN3, PFDN6, PSMG2, CCDC69, DOLPP1, ADA2, ARHGAP31, SERP1, EIF2B2, POP7, GLUD1, POMP, TTL, SPIDR, TLR2, HP, ATP5F1E, YIPF1, GINS2, COMMD9, MAPRE1, MLKL, CYC1, RBBP8, MRPL15, MRPL28, GAS6, KIF11, STARD8, G6PD, CLEC5A, HEBP1, MAFB, NAGK, GTF2F2, DDIT4, QSOX1, DSE, CKS2, ANXA2, COX5A, LILRB4, AAR2, ECH1, IFNGR2, TNS3, FBP1, CISD1, CENPN, IFI44, MS4A6A, BRI3, NDUFA9, NAPA, NECTIN2, MTIF3, RNF41, TMEM258, APLP2, GLUD2, SBF2, RHOU, MFGE8, BACE1, TMX1, ALDOA, MRPL51, ROMO1, DCTN4, BST1, UQCRQ, LILRA6, ATP6V1F, DLG4, ZBTB16, CYCS, HVCN1, DCTN6, NUTF2, VAMP8, TFDP1, CLEC12A, RHOQ, PSMB7, NDUFS4, NUP37, MEF2A, BMP2K, CHID1, PRKAG1, PSEN1, H2BC5, NACA2, RAB44, M6PR, GNG5, FGD4, ARHGAP23, E2F6, HAUS1, NME1, OXA1L, BIRC5, ECPAS, PPP1CC, CPSF2, PHETA2, SSR4, ASAH1, PCSK9, COX6A1, CTSA, ERCC8, GADD45B, AP1S1, PSMB1, PSMA6, RHEB, CD33, STT3A, ADORA3, NDUFA6, MRPL19, UQCRC2, PTTG1, EXOSC4, LTBR, MRPL58, EIF4G1, NMNAT1, SF3B3, MERTK, UBE2E1, CTSL, TUBB, STAT2, CFP, SNAPIN, ZWINT, VNN1, E2F3, TBC1D2, TOP2A, GGCT, SHMT1, KIF14, LYZ, EIF2AK4, FGD2, AP3S1, TXNDC17
Column: 41598_2021_86002_MOESM5_ESM.xlsx-All_tissues-Unnamed_1
Caption: and the number of associations connecting members of different clusters to each other (Fig. **4**)  Supplementary Information 5

Genes (587): KIF19, PHAX, NOTCH4, OTUD3, PPP2R2D, NBL1, IL5RA, ZNF274, ABI2, CEP70, CCR7, MAGED2, RPS3, BRIX1, HNRNPA0, MEX3C, CYLD, WIPF1, ALPL, RAP2C, GZMK, MED30, EPHB4, SNRPD2, CEP78, GATAD2A, CDK13, IK, ABT1, MS4A3, VEGFB, ERBB2, KLRD1, SRSF11, VAMP2, FBXL13, MAPK8, TGFB3, PRRC2C, ACTR1B, GPSM3, TRAT1, ATN1, FYN, ARGLU1, MAF, PCF11, EGLN1, KLRB1, RAB37, CREB1, CSNK1E, AXIN2, TRIR, NHERF1, GNAL, ARHGAP9, KLHL42, IL2RB, BTG2, ZBTB35, CHMP4A, MZT1, P2RY10, RAB39B, CHI3L1, UNKL, SVIP, FCER1A, IRF3, LGR6, REST, PDCD7, RBM14, TESPA1, ZNF622, STK10, CPSF1, EFNA5, PRPF38B, CCL3L3, SOCS2, CCL5, LEMD3, ADAM8, ESR1, PELP1, FBXL14, BUB3, COL6A2, NUMA1, GNLY, PGLYRP1, XPNPEP2, EIF1AX, KBTBD6, CDK5RAP2, HNRNPDL, ETS1, TGFBR2, NR3C2, NFATC3, CCDC88C, CD2BP2, TRMT11, BLOC1S4, RBM34, JUND, SRSF5, LRIG1, KIR2DL3, USP21, GZMA, CASP8AP2, CDK11B, IL1B, SRSF7, KLHL3, AAK1, UBQLN2, UGCG, SPTBN5, TRIM33, LUC7L, JADE2, HOXB3, DUSP16, XCL2, ESR2, CD3G, TUBA1A, CCND2, COLGALT2, EIF5A2, PPARD, CXCL1, CLEC4C, PER3, HCAR2, GRK5, IL21R, BPTF, GZMB, YPEL5, PACS1, PNN, KAT6A, MYO9A, NEK7, CD40LG, MECP2, GATA3, MAP4K1, SPON1, CXCR1, CIRBP, CASP8, BCAS2, ARHGEF9, CEP290, ESF1, FYB1, DIMT1, JUN, RPS29, GAN, KIR3DL2, UBE3D, NOL12, ZC3HAV1, TCN1, BRD1, CHERP, TRIM62, DDX17, CEP250, BMPR1A, SF3A2, RPL13A, MPHOSPH10, GNAO1, B2M, PRPF38A, DUSP8, KDM6B, HMOX2, NMUR1, RNF126, PHC1, CEP43, KMT2A, CACNA1H, CXCR2, SPSB2, SKI, MED15, LCK, RGS1, TGFBR3, PDGFD, NOTCH1, CEACAM1, PNISR, TRADD, A2M, SRRT, NSMCE3, RPF1, CEP131, DYNLL2, AKAP9, MED19, TNRC6B, FBL, PRR14, KIF21A, MYBL1, RECK, MS4A2, PPP2R3B, CD244, MRPL9, CACNA2D2, ARHGEF3, HCAR3, BAHD1, RPS5, HLA-F, SMAD4, CBLB, APBB1, INPP5D, MED10, CD160, NEDD4, IKZF3, BMI1, PACSIN1, RPS27A, ITPR3, CENPT, AGK, KIF2A, MYLIP, IGF1R, KIF20B, CDKN1B, ADAMTS17, ARID4B, ATG16L1, MCF2L, ACVR1C, TMEM67, SF1, ABCB1, WWP1, CYFIP2, SIN3A, MDGA1, CCL28, MED21, RAB43, BRPF3, JUNB, SPOUT1, RPS14, INTS6, ARHGAP4, PTGS2, RHOF, HIP1R, KRR1, DAPK2, KAT6B, SEC61A2, GRK2, ARHGAP33, PPIG, KIFC2, CREM, KMT2E, XCL1, PTCH1, LNPEP, METTL14, STAT4, RHOT2, SLAMF1, ISG20L2, SAP30L, SFI1, SPON2, KLRC4, MED17, GNRH1, CAMP, DUSP2, VAMP1, LMNA, PRPF40B, H2AZ2, RARG, EXOSC6, HECTD2, FBXL16, RNF144A, CLK1, ATG12, PTP4A3, UBE2S, PATJ, RBL2, KIR3DL1, NCK2, PRKCQ, ARHGEF1, MAP1LC3A, CBX7, SRGAP3, PRKRIP1, FBXO31, TRIM46, PUS7L, DVL1, MXD3, KLHL25, PLAU, CWC15, HERC1, MME, STX4, KMT2B, ZAP70, TNRC6C, MATR3, MATK, SKIC2, IP6K2, PTS, DDX5, STAT5B, STK39, RGS9, PXN, RNF139, NKG7, FCHO1, TRIM56, BPI, NCAM1, GZMH, ARHGAP12, CXCL8, SMAD3, SETD1B, RPRD2, LTF, HABP4, SNRNP48, KIF22, DNAH10, YY1, NCR1, KLRG1, FBXL15, KIF5C, NAE1, CD28, ANK3, CEP135, AGAP2, IFNG, LLGL1, DVL2, ARHGAP25, ATP6V0A2, NCAPH2, RGMB, DDX6, TBCC, FOXK1, FOSB, GCC1, NUP43, ING5, CACNB1, MPRIP, TMEM63A, DYRK2, ARHGEF18, ITPKB, PRKCH, CYSLTR2, MLLT3, B3GLCT, COL13A1, NUBP2, GPR18, UPF3B, INTS15, CCR3, HOXB4, TRA2B, RSF1, CEACAM3, ITGB7, TCP11L2, MAPK3, GOLGA4, SGO1, SYNJ2, PKN1, COL18A1, RPS6KA5, CCL4, DZIP3, BCR, CHD3, KDM5A, RBM25, GATA2, TGFBR1, PPP2R5C, RPL3, NOP53, RHOBTB3, IL2RA, SETD1A, ITK, RNF103, JADE1, TOM1L2, HAUS5, PJA1, LUC7L3, CRACR2A, GOSR1, PEX1, P2RY14, ZRANB2, FMNL3, TAGAP, BIN1, KLC4, MAPK13, MED6, UBTF, HOXB2, RAB22A, TRAP1, CACNA1I, B9D2, ARHGEF19, ACVR2B, PIN1, EPN2, PARD6B, BOD1L1, PTPN4, CCNT1, HSF2, PRF1, CD47, SPTAN1, OTUD7B, KRI1, RHOC, RNF43, FOXP3, CBX4, GCC2, KLC2, TMC6, SBDS, FBXO32, PPP3CC, RBBP6, EPHB1, AXIN1, CD247, H3-3B, MRPS6, CRY1, CABIN1, PLEKHG5, TUBGCP6, S1PR4, ADORA2A, SLPI, CD3E, HRH4, GNG2, EPHA4, MED31, SNRNP70, THBS4, CD3D, TSEN54, LMO7, MYH11, FFAR2, CEP164, GNB5, TRIM32, YES1, IL2RG, EIF1, CLIC5, PKNOX1, POFUT2, CDK9, KIF21B, IL12RB1, ARSA, PTPN7, LAT, PRKCZ, LLGL2, IL3RA, PRPF39, IL7R, RRP15, GRM2, STON1, JMY, KLRC1, GATAD2B, RPGR, FCGR3B, IRAK2, MIB2, PSIP1, FCGR3A, CXCL5, ADAMTS4, CD2, NCR3, ORMDL3, OCLN, EML4, UTP23, IRF2BP1, ITGB8, OBSCN, SMURF2, LTBP3, HLA-E, TOPORS, EXOC8, TIAM2, CSNK1G2, ZC3H13, RUNX3, PFN2, RAB15, SMAD7, VAMP4, NEURL1, ARRDC3, TCTN2, SKAP1, COL6A1, CFAP20, OFD1, ELK4, RASGRF2, KIF3A, ARHGAP15, MBD5, JAK1, S1PR1, PPP1R15A, NIP7, PTGDR2, KIR2DL1, CARD11, PIK3CD, RASGRP1, GPR183, LILRA4, ARK2C, CCR9, TBC1D4, NFATC2, FOXO1, EED, S1PR5
Column: 41598_2021_86002_MOESM5_ESM.xlsx-All_tissues-Unnamed_3
Caption: and the number of associations connecting members of different clusters to each other (Fig. **4**)  Supplementary Information 5

Genes (329): GBP5, IFI44L, CAMP, HCAR1, CCL15, FPR2, FCGR1A, GTF2B, TNFSF13B, MX2, PARP9, F5, SAA1, CLEC7A, STAT2, NOP10, CASP4, S100A8, CACNG6, LY6E, CXCL16, S100A12, OR13G1, SF3A2, IFNA21, STAT1, CCL19, IFNA10, TYROBP, IL1A, IFNA6, RIGI, PKLR, PFN1, LTF, ARRB2, CFL1, GNG5, HCK, EPSTI1, LY86, GBP3, OLR1, CRCT1, HTR1A, C8A, POLR2K, CCL4L1, ISG15, CLEC12A, WAS, CDA, FYB1, RGS18, IFI44, TREM1, MXD1, PTPRC, ADRA2A, HBA2, ADGRG3, IL18RAP, GPR84, GAPT, FCGR2A, SAMD9, NCF4, CCL4, LCP2, SAA2, FPR1, HBB, C3AR1, AIM2, PHF11, SERPINA1, ARHGAP9, BCL2A1, ARHGDIB, IFIT2, SRGN, TNFSF14, LILRB2, G6PD, PLEK, IGFBP1, HLA-DRB1, USP18, CLEC4A, CEACAM3, LYN, NT5C3A, IFIT5, CCL3, MS4A3, TRIM22, NTNG2, CSF3R, EIF2AK2, UBE2L6, CD38, PROK2, OAS3, CCR1, CCL3L3, XAF1, LY96, JAK3, IFITM2, USP15, HERC5, TCN1, SPI1, HLA-B, PAK1, IDO1, DRD2, GBP4, MDGA2, HPR, CACNA1A, HP, CXCL10, IFIT1B, CDH2, FLG, NME1, CST7, RTN3, RTP4, BCL3, GNG2, PTK2B, TP73, ALOX5AP, S100A11, CD53, SF3B4, IFIT1, IL1RN, PML, CARD16, PCSK9, FCGR3A, GBP1, DAPP1, CMPK2, HCST, CCRL2, CCL8, STAT4, FGG, LILRB3, CXCL11, HLA-DRB5, OAS2, TRIM5, DDX60L, RNF19B, LGALS9, HLA-DQA1, LCP1, SERPINE2, LILRA1, MX1, SOCS1, CLEC4E, PIGR, WIPF1, CHI3L1, HCAR2, TNFSF10, C1QC, GPR65, LILRA6, NCR1, SUCNR1, RNASE2, CLEC4D, CD4, OASL, CEACAM6, AQP9, MGAM, CCL18, ADCYAP1, PLA2G7, SP110, CSTA, IGLL5, VASP, HBA1, S100A9, TLR1, EVI2A, MAP2K6, IFNA17, CSF2RB, CA1, SAMSN1, IFITM3, EVI2B, IFNA4, HELZ2, ADA2, PSME3, CASP1, CYTIP, BIN2, CYSTM1, GCA, ZBP1, MMP8, CEACAM8, OR2C1, HLA-A, FLG2, ADGRE1, CMTM2, ACOD1, PDE4B, IL12B, IRF2, ACTB, LILRA5, FKBP1A, IFNL1, HLA-DQB1, PSMA4, RAB8B, COL9A2, TFEC, CTF1, IFIH1, CASP5, OR2AT4, EGF, CLEC12B, APBB1IP, GMFG, ANP32A, BST1, C1QB, C6, IFIT3, TMEM176B, FCN1, SIGLEC14, CEACAM1, NMI, SPRR2E, IL2RG, TRIM38, HBD, CXCR2, IL1B, LILRB5, PIK3AP1, MNDA, CAPZA1, IFI6, GPR37L1, TAGAP, IFITM1, LMAN1L, MLNR, FGL1, CERS6, RBP4, CD74, C2, PIM2, ZC3HAV1, OAS1, LGALS9C, DDX60, FCER1G, FFAR2, VNN2, TRIM21, CCL2, PADI2, RHOH, LCN2, IGSF6, P2RY14, CTSS, P2RY13, ALPL, IL27, LPAR6, IRF7, LGALS9B, IL1R2, GCH1, CRISP3, CACNA1E, SELL, HERC6, CCL7, TNFAIP6, C5AR1, LCE1C, STX11, MYL1, MMP25, FGL2, CSNK2B, TRIM69, CHIT1, CYBB, HOXB1, RSAD2, RAC2, FCGR3B, PLAC8, FGR, KCNJ2, ITGB8, TLR7, HBG1, DNASE1, LRRK2, SAMD9L, MCTS1, GPSM3, TNF, PGLYRP1, CTSE
Column: 41598_2021_86002_MOESM5_ESM.xlsx-All_tissues-Unnamed_6
Caption: and the number of associations connecting members of different clusters to each other (Fig. **4**)  Supplementary Information 5

Paper: PMC8007747 (part 1 of 4)
